Paper: PMC8964418 (part 2 of 2)
Gene lists read by software from the paper's tables and supplementary files (Rummagene). Names were converted to human gene symbols, whatever the organism studied; row order is not kept.

Column: 42255_2022_552_MOESM6_ESM.xlsx-Subfile1-Gene_names
Genes (2444): A1BG, A1CF, A2M, AADAC, AADAT, AAMDC, AARSD1, AASS, AATF, ABAT, ABCB11, ABCB7, ABCC6, ABCD3, ABCE1, ABCF1, ABHD10, ABHD14B, ABI1, ABLIM3, ABRACL, ACAA1, ACAA2, ACAD10, ACAD11, ACAD8, ACADL, ACADM, ACADS, ACADSB, ACADVL, ACAT1, ACAT2, ACBD3, ACBD4, ACBD5, ACIN1, ACLY, ACO1, ACO2, ACOT12, ACOT13, ACOT2, ACOX1, ACOX2, ACP1, ACP2, ACSF2, ACSL1, ACSL3, ACSL4, ACSL5, ACSM2A, ACSM2B, ACSM3, ACSM5, ACSS2, ACSS3, ACTB, ACTBL2, ACTG1, ACTN1, ACTN4, ACTR1A, ACTR1B, ACTR2, ACTR3, ACY1, ACYP2, ADAM10, ADAR, ADD1, ADH1A, ADH1B, ADH1C, ADH4, ADH5, ADH6, ADHFE1, ADI1, ADK, ADRM1, ADSL, AFG3L2, AFMID, AGA, AGFG2, AGK, AGL, AGMAT, AGPAT5, AGPS, AGRN, AGT, AGXT, AGXT2, AHCY, AHNAK, AHSA1, AHSG, AHSP, AIF1, AIFM1, AIMP1, AIMP2, AK1, AK2, AK3, AK4, AKAP1, AKAP13, AKR1A1, AKR1B1, AKR1B10, AKR1C1, AKR1C2, AKR1C3, AKR1C4, AKR1D1, AKR7A2, AKR7A3, AKT1S1, ALAD, ALCAM, ALDH16A1, ALDH1A1, ALDH1A3, ALDH1B1, ALDH1L1, ALDH2, ALDH3A2, ALDH4A1, ALDH5A1, ALDH6A1, ALDH7A1, ALDH8A1, ALDH9A1, ALDOA, ALDOB, ALDOC, ALPL, ALYREF, AMACR, AMBP, AMDHD1, AMPD2, AMT, ANG, ANGPTL6, ANK1, ANKFY1, ANKRD18B, ANP32A, ANP32B, ANP32E, ANPEP, ANXA1, ANXA11, ANXA3, ANXA4, ANXA5, ANXA6, ANXA7, AOX1, AP1B1, AP1M1, AP2A1, AP2A2, AP2B1, AP2M1, APBB1IP, APCS, APEH, APEX1, API5, APMAP, APOA1, APOA2, APOA4, APOB, APOC1, APOC2, APOC3, APOD, APOE, APOH, APOL2, APOM, APPL1, APRT, ARCN1, ARF4, ARF5, ARF6, ARFGAP2, ARFGAP3, ARFIP1, ARG1, ARGLU1, ARHGAP1, ARHGDIA, ARHGDIB, ARHGEF1, ARHGEF10L, ARHGEF7, ARL1, ARL6IP1, ARPC1A, ARPC1B, ARPC2, ARPC3, ARPC4, ARPC5, ARPC5L, ARSA, ARSB, AS3MT, ASAH1, ASGR1, ASGR2, ASL, ASPDH, ASPH, ASRGL1, ASS1, ATG7, ATIC, ATL2, ATL3, ATOX1, ATP1A1, ATP1B1, ATP2A2, ATP6V1A, ATP6V1B2, ATP6V1C1, ATP6V1D, ATP6V1E1, ATP6V1F, ATP6V1G1, ATP6V1H, ATPAF2, AUH, AZGP1, B2M, BAAT, BAG2, BAG6, BAIAP2, BANF1, BAX, BCAS2, BCCIP, BCKDHA, BCKDHB, BCKDK, BCL2L1, BCL2L13, BCLAF1, BCO2, BCS1L, BDH1, BDH2, BGN, BHMT, BHMT2, BID, BIN1, BIN2, BKGD, BLOC1S1, BLOC1S2, BLOC1S3, BLOC1S5, BLOC1S6, BLVRA, BLVRB, BOLA2, BPGM, BPHL, BPI, BPNT1, BRK1, BROX, BSDC1, BSG, BSN, BST1, BTF3, BTF3L4, BZW1, C11orf96, C12orf57, C19orf25, C1QA, C1QB, C1QBP, C1QC, C1R, C1RL, C1S, C2, C3, C4A, C4B, C4BPA, C4BPB, C5, C6, C6orf120, C7, C8A, C8B, C8G, C8orf82, C9, CA1, CA2, CA3, CACYBP, CALD1, CALR, CALU, CAMK2D, CAMP, CAND1, CANX, CAP1, CAP2, CAPG, CAPN1, CAPN5, CAPNS1, CAPRIN1, CAPZA1, CAPZA2, CAPZB, CARHSP1, CARM1, CASK, CASP3, CASP4, CAST, CAT, CBR1, CBR4, CBS, CBX5, CBX8, CC2D1A, CCAR1, CCAR2, CCDC124, CCDC22, CCDC25, CCDC47, CCDC90B, CCDC93, CCS, CCT2, CCT3, CCT4, CCT5, CCT6A, CCT7, CCT8, CD14, CD163, CD2AP, CD300A, CD302, CD44, CD59, CD5L, CD74, CD99, CDA, CDC37, CDC42, CDC42BPB, CDC50A, CDC5L, CDH1, CDH2, CDV3, CEACAM1, CEACAM6, CEACAM8, CELF1, CENPV, CEP43, CES1, CES2, CES3, CETN2, CFB, CFH, CFI, CFL1, CFL2, CFP, CGN, CGNL1, CHCHD1, CHCHD3, CHCHD4, CHCHD5, CHCHD6, CHCHD7, CHDH, CHMP1A, CHMP2A, CHMP3, CHMP4B, CHMP5, CHMP6, CHP1, CHTOP, CIAPIN1, CIRBP, CISD1, CISD2, CISD3, CKAP4, CKB, CKM, CLEC3B, CLEC4G, CLIC1, CLIC2, CLIC4, CLMN, CLNS1A, CLPB, CLPP, CLPTM1, CLPTM1L, CLPX, CLTA, CLTB, CLTC, CLU, CLYBL, CMA1, CMAS, CMBL, CMC2, CMPK1, CMPK2, CNDP2, CNN2, CNN3, CNOT12, CNP, CNPY2, CNPY3, CNPY4, COA3, COA4, COA6, COASY, COL14A1, COL18A1, COL1A1, COL1A2, COL4A1, COL4A2, COL5A1, COL5A2, COL6A1, COL6A2, COL6A3, COL6A6, COLGALT1, COMMD10, COMMD3, COMMD6, COMMD8, COMMD9, COMT, COMTD1, COPA, COPB1, COPB2, COPE, COPG1, COPS2, COPS4, COPS5, COPS7A, COPS8, COPZ1, COQ3, COQ5, COQ6, COQ9, CORO1A, CORO1B, CORO1C, CORO2B, COTL1, COX4I1, COX5A, COX5B, COX6A1, COX6B1, COX6C, COX7A2, COX7C, COXFA4, CP, CPN2, CPNE1, CPNE3, CPOX, CPPED1, CPQ, CPS1, CPSF6, CPSF7, CPT1A, CPT2, CPVL, CRADD, CRAT, CREG1, CRELD1, CRK, CRKL, CRP, CRYAB, CRYL1, CRYM, CRYZ, CS, CSDE1, CSE1L, CSK, CSNK2B, CSRP1, CSRP2, CST3, CSTA, CSTB, CTBS, CTH, CTNNA1, CTNNB1, CTNNBL1, CTNND1, CTSA, CTSB, CTSC, CTSD, CTSG, CTSL, CTSS, CTSZ, CTTN, CUL3, CUL5, CUTA, CXCL12, CYB5A, CYB5B, CYB5R1, CYB5R3, CYBB, CYC1, CYCS, CYP1A2, CYP27A1, CYP2B6, CYP2C8, CYP2C9, CYP2D6, CYP2E1, CYP3A4, CYP4F11, CYP4F2, CYP4F3, CYP4F8, CYP8B1, D2HGDH, DAD1, DAG1, DAP, DAP3, DAZAP1, DBI, DBNL, DBT, DCAF11, DCAF8, DCN, DCPH1, DCTD, DCTN1, DCTN2, DCTN4, DCUN1D1, DCXR, DDAH1, DDAH2, DDB1, DDI2, DDOST, DDRGK1, DDX1, DDX17, DDX18, DDX21, DDX5, DDX6, DECR1, DECR2, DEK, DENR, DES, DHCR24, DHCR7, DHPS, DHRS1, DHRS7, DHTKD1, DHX8, DHX9, DIABLO, DIAPH1, DLAT, DLD, DLG1, DLST, DMD, DMGDH, DMTN, DNAJA1, DNAJA2, DNAJA3, DNAJB11, DNAJB9, DNAJC11, DNAJC3, DNAJC8, DNASE2, DNLZ, DNM1L, DNM2, DNPEP, DNPH1, DOCK9, DPP3, DPP7, DPT, DPY30, DPYD, DPYS, DPYSL2, DRG1, DSG2, DSP, DSTN, DTNBP1, DTX3L, DTYMK, DUSP23, DUSP3, DYNC1H1, DYNLT1, DYSF, EBP, ECE1, ECH1, ECHDC1, ECHDC2, ECHDC3, ECHS1, ECI1, ECI2, EDEM2, EDEM3, EDF1, EEA1, EEF1B2, EEF1D, EEF1E1, EEF1G, EEF2, EEFSEC, EEPD1, EFCAB5, EFEMP1, EFHD1, EFHD2, EGFR, EHD1, EHD2, EHD3, EHD4, EHHADH, EIF1, EIF1AX, EIF1B, EIF2A, EIF2AK2, EIF2B2, EIF2B5, EIF2S1, EIF2S2, EIF3A, EIF3B, EIF3D, EIF3F, EIF3G, EIF3H, EIF3I, EIF3J, EIF3K, EIF3L, EIF3M, EIF4A1, EIF4A2, EIF4B, EIF4E, EIF4G1, EIF4G2, EIF4H, EIF5, EIF5B, EIF6, ELANE, ELAVL1, EMC10, EMC2, EMD, EMILIN1, EML4, ENAH, ENO1, ENO2, ENO3, ENPEP, ENPP1, ENPP4, ENTPD5, EPB41, EPDR1, EPHX1, EPHX2, EPN1, EPS15, EPS15L1, EPS8L2, EPX, ERAP1, ERC1, ERH, ERI3, ERLIN1, ERLIN2, ERP29, ERP44, ESD, ESYT1, ETFA, ETFB, ETFDH, ETHE1, ETNPPL, EVL, EWSR1, EXOC1, EXOC2, EXOC7, EZR, F11, F11R, F12, F13A1, F2, F9, FABP1, FABP3, FABP5, FADD, FAF2, FAH, FAHD1, FAM114A1, FAM114A2, FAM120A, FAM162A, FAM3C, FARP1, FARSA, FARSB, FAS, FASN, FAU, FBL, FBLN1, FBN1, FBP1, FBP2, FCGR3A, FCGRT, FCHO2, FDPS, FDX1, FDXR, FECH, FERMT2, FERMT3, FGA, FGB, FGG, FGGY, FGL1, FH, FHL1, FHL2, FIS1, FKBP11, FKBP15, FKBP1A, FKBP2, FKBP3, FKBP4, FKBP5, FLII, FLNA, FLNB, FLOT1, FLOT2, FMO3, FMO5, FMR1, FN1, FN3K, FN3KRP, FNDC3A, FOLR2, FSCN1, FTCD, FTH1, FTL, FTO, FUBP1, FUBP3, FUCA1, FUOM, FUS, FXN, FXR1, G3BP1, G3BP2, G6PC1, GAA, GADD45GIP1, GALE, GALK1, GALK2, GALM, GALNS, GALNT2, GALT, GAMT, GANAB, GAPDH, GAR1, GART, GATC, GATM, GBE1, GBP1, GC, GCA, GCDH, GCHFR, GCK, GCKR, GCLC, GCLM, GCSH, GDA, GDI2, GFER, GFM1, GFPT1, GFUS, GGACT, GGCT, GGCX, GGH, GGT5, GIMAP4, GIPC2, GIT2, GLB1, GLDC, GLG1, GLO1, GLOD4, GLRX, GLRX3, GLRX5, GLTP, GLUD1, GLUD2, GLUL, GLYAT, GLYATL1, GLYCTK, GLYR1, GMDS, GMFB, GMPPA, GMPPB, GMPR, GMPR2, GNAI2, GNB1, GNB2, GNG12, GNG5, GNMT, GNPNAT1, GNS, GOLGA4, GOLGA6L2, GOLPH3, GOLPH3L, GORASP2, GOSR1, GOT1, GOT2, GPD1, GPHN, GPI, GPNMB, GPS1, GPT, GPX1, GPX2, GPX3, GRB2, GRHPR, GRN, GRPEL1, GRSF1, GSDMD, GSN, GSR, GSS, GSTA1, GSTA2, GSTK1, GSTM1, GSTM2, GSTM3, GSTO1, GSTP1, GSTT1, GSTZ1, GTF2F1, GTPBP1, GUK1, GUSB, GYPA, GYS1, GYS2, H6PD, HAAO, HABP2, HACD3, HACL1, HACL2, HADH, HADHA, HADHB, HAGH, HAL, HAO1, HBA1, HBB, HBD, HBG1, HBG2, HBQ1, HBS1L, HBZ, HCK, HCLS1, HDAC6, HDDC3, HDGF, HDHD3, HDLBP, HEBP1, HEBP2, HEXA, HEXB, HGD, HGS, HIBADH, HIBCH, HIGD1A, HIGD2A, HINT1, HINT2, HIP1, HK1, HKDC1, HLA-B, HLA-C, HLA-DPA1, HLA-DRA, HLCS, HMBS, HMGA1, HMGB2, HMGB3, HMGCL, HMGCS1, HMGCS2, HMOX1, HMOX2, HNF1A, HNMT, HNRNPA0, HNRNPA2B1, HNRNPA3, HNRNPAB, HNRNPC, HNRNPD, HNRNPDL, HNRNPF, HNRNPH1, HNRNPH2, HNRNPH3, HNRNPK, HNRNPL, HNRNPM, HNRNPR, HNRNPU, HNRNPUL1, HNRNPUL2, HOOK1, HOOK3, HP, HP1BP3, HPD, HPGD, HPR, HPRT1, HPX, HRG, HS1BP3, HSBP1, HSCB, HSD11B1, HSD17B10, HSD17B11, HSD17B13, HSD17B2, HSD17B4, HSD17B6, HSD17B8, HSD3B7, HSDL2, HSP90AA1, HSP90AB1, HSP90B1, HSPA13, HSPA2, HSPA4, HSPA4L, HSPA5, HSPA8, HSPA9, HSPB1, HSPB6, HSPD1, HSPE1, HSPG2, HTATIP2, HTRA2, HUWE1, HYOU1, IAH1, IARS2, ICAM1, IDE, IDH1, IDH2, IDH3A, IDH3B, IDI1, IDNK, IFI16, IFI30, IFI35, IFIT1, IFIT2, IFIT3, IFIT5, IFT27, IGBP1, IGF2BP2, IGF2R, IGFBP7, IKBIP, IL1RN, ILF2, ILF3, ILK, IMMT, IMPDH2, INF2, INHBC, INHBE, INPP1, INSR, IPO5, IPO7, IPO9, IQGAP1, IQGAP2, IRF3, IRGQ, ISCU, ISG15, ISOC1, ISOC2, IST1, ITGA1, ITGA2B, ITGA5, ITGA6, ITGAM, ITGAV, ITGB1, ITGB2, ITGB3, ITGB5, ITIH1, ITIH2, ITIH3, ITIH4, ITPA, ITPR2, IVD, KATNAL2, KCMF1, KHDRBS1, KHK, KHSRP, KIF13B, KIF5B, KLC1, KLC4, KLKB1, KMO, KNG1, KPNA3, KPNA4, KPNB1, KRT18, KTN1, KXD1, KYNU, L2HGDH, LACTB, LACTB2, LAMA5, LAMB2, LAMC1, LAMP1, LAMP2, LAMTOR1, LAMTOR2, LAMTOR3, LAMTOR5, LANCL1, LAP3, LARP1, LARP4, LARP7, LASP1, LBP, LCN2, LCP1, LDB3, LDHA, LDHD, LEMD2, LETM1, LGALS1, LGALS3, LGALS3BP, LGALS4, LGALS9, LGMN, LHPP, LIN7C, LIPA, LLPH, LMAN1, LMAN2, LMAN2L, LMCD1, LMNA, LMNB1, LMNB2, LONP1, LPA, LPCAT3, LPP, LRG1, LRP1, LRPAP1, LRPPRC, LRRC47, LRRC59, LRRFIP1, LSM3, LSM4, LSM5, LSM6, LSM7, LSM8, LSR, LSS, LTA4H, LTF, LUC7L3, LUM, LXN, LYPLA1, LYPLA2, LYPLAL1, LYRM7, LYZ, LZIC, M6PR, MACF1, MAGOH, MAGT1, MAN1A1, MAN2A1, MAN2B1, MAN2B2, MANF, MAOA, MAOB, MAP1S, MAP2K1, MAP2K2, MAP2K3, MAP4, MAPK1, MAPK14, MAPRE1, MAPRE2, MARCO, MAT1A, MAT2B, MATR3, MAVS, MB, MBL2, MBNL1, MBNL2, MCCC1, MCCC2, MCEE, MCFD2, MCTS1, MDH1, MDH2, MDP1, ME1, MEAF6, MECP2, MECR, METAP1, METAP2, MFAP2, MFAP4, MFAP5, MFF, MGLL, MGMT, MGST1, MIA3, MIEN1, MIF, MINPP1, MIX23, MLEC, MLIP, MLKL, MLYCD, MMAA, MMAB, MMGT1, MMP8, MMP9, MNDA, MOCS1, MOGS, MPHOSPH10, MPI, MPO, MPP1, MPST, MRC1, MRFAP1, MRPL1, MRPL11, MRPL12, MRPL14, MRPL15, MRPL27, MRPL28, MRPL30, MRPL40, MRPL41, MRPL43, MRPL48, MRPL49, MRPL50, MRPL51, MRPL52, MRPL53, MRPL54, MRPL55, MRPL57, MRPS12, MRPS16, MRPS18C, MRPS22, MRPS23, MRPS25, MRPS26, MRPS27, MRPS28, MRPS31, MRPS33, MRPS35, MRPS7, MRRF, MSN, MSRA, MSRB2, MT1H, MT1X, MTA2, MTAP, MTARC1, MTARC2, MTCH2, MTDH, MTHFD1, MTHFS, MTIF3, MTOR, MTPN, MTTP, MTX2, MVD, MVK, MVP, MX1, MYBBP1A, MYCBP, MYDGF, MYG1, MYH10, MYH14, MYH9, MYL12A, MYL12B, MYL6, MYL9, MYLK, MYO18A, MYO1B, MYO1C, MZB1, NAA10, NAAA, NACA, NADK2, NAGA, NAGK, NAGLU, NAMPT, NANS, NAP1L1, NAP1L4, NAPA, NAPG, NAPRT, NASP, NAT1, NAT2, NAT8, NCALD, NCF2, NCKAP1, NCLN, NDRG1, NDRG2, NDUFA10, NDUFA12, NDUFA2, NDUFA5, NDUFA6, NDUFA7, NDUFA8, NDUFA9, NDUFAB1, NDUFAF4, NDUFB10, NDUFB11, NDUFB4, NDUFB6, NDUFB7, NDUFB9, NDUFS1, NDUFS2, NDUFS3, NDUFS4, NDUFS5, NDUFS6, NDUFS7, NDUFS8, NDUFV1, NDUFV2, NDUFV3, NEK9, NENF, NFATC4, NFIC, NFU1, NGDN, NHERF1, NHERF2, NHLRC3, NHP2, NID1, NINJ1, NIPSNAP1, NIPSNAP3A, NIT1, NIT2, NME3, NMRAL1, NMT1, NNMT, NNT, NOL3, NOLC1, NONO, NOP10, NOP56, NOP58, NPC2, NPEPPS, NPLOC4, NPM1, NPM3, NQO2, NRAS, NSDHL, NSF, NSFL1C, NSUN2, NT5C, NT5C3A, NT5DC1, NT5E, NUBP1, NUBP2, NUBPL, NUCB1, NUCLEOLIN, NUDC, NUDT16, NUDT21, NUDT5, NUDT9, NUMA1, NUP54, NUP62, NUP93, NUTF2, OAS2, OAS3, OCIAD1, OCIAD2, OGDH, OGDHL, OGN, OLA1, OPA1, OPLAH, ORM1, ORM2, OS9, OSBP, OSTC, OSTF1, OSTM1, OTC, OTUB1, OVCA2, OXSR1, P4HA1, P4HB, PA2G4, PABPC1, PABPN1, PACSIN2, PACSIN3, PAFAH1B2, PAFAH1B3, PAH, PAICS, PAK2, PALM, PALM3, PALMD, PAM16, PAPSS2, PARK7, PARP1, PARVA, PBLD, PBXIP1, PC, PCBD1, PCBD2, PCBP1, PCBP2, PCCA, PCCB, PCDH1, PCDH9, PCK1, PCK2, PCMT1, PCNA, PCNP, PCYOX1, PCYT1A, PCYT2, PDAP1, PDCD4, PDCD5, PDCD6, PDCD6IP, PDHA1, PDHB, PDHX, PDIA3, PDIA4, PDIA5, PDIA6, PDLIM1, PDLIM2, PDLIM3, PDLIM5, PDXDC1, PDXK, PDXP, PEA15, PEBP1, PECR, PEF1, PEPD, PEX14, PEX19, PFDN1, PFDN2, PFDN4, PFDN5, PFDN6, PFKL, PFN1, PGAM1, PGAM5, PGD, PGK1, PGLS, PGLYRP1, PGM1, PGM2, PGM3, PGRMC1, PGRMC2, PHB1, PHB2, PHF5A, PHGDH, PHKA2, PHPT1, PHYH, PHYHD1, PICALM, PIK3AP1, PIN1, PIN4, PIP, PIP4K2A, PIP4K2C, PIPOX, PIR, PITHD1, PITPNA, PITPNB, PITRM1, PKLR, PKM, PKP2, PLA2G12B, PLA2G2A, PLBD2, PLD3, PLEC, PLEKHA6, PLG, PLIN2, PLIN3, PLIN4, PLS1, PLS3, PLXNB2, PML, PMM2, PMPCA, PMPCB, PMVK, PNP, PNPLA6, PNPO, PNPT1, POFUT1, POLDIP2, POLR2D, POLR2H, POLR2I, PON1, PON2, PON3, POR, POTEE, PPA1, PPA2, PPBP, PPCS, PPFIA1, PPFIBP1, PPFIBP2, PPIA, PPIB, PPID, PPIF, PPIH, PPIL3, PPL, PPM1A, PPM1B, PPM1F, PPM1G, PPP1CB, PPP1R11, PPP1R12A, PPP1R14B, PPP1R7, PPP2R1A, PPP2R2A, PPP3R1, PPP5C, PPP6C, PPP6R2, PPP6R3, PPT1, PRCP, PRDX1, PRDX2, PRDX3, PRDX4, PRDX5, PRDX6, PREB, PRELP, PREP, PRG4, PRKAA1, PRKAB2, PRKAG1, PRKAR1A, PRKAR2A, PRKCA, PRKCSH, PRKDC, PRKRA, PRMT5, PRODH2, PROS1, PROX1, PRPF19, PRPF31, PRPF40A, PRPF8, PRPS1, PRPS2, PRPSAP1, PRPSAP2, PRTN3, PSAP, PSAT1, PSIP1, PSMA1, PSMA2, PSMA3, PSMA4, PSMA5, PSMA6, PSMA7, PSMB1, PSMB10, PSMB2, PSMB3, PSMB4, PSMB5, PSMB6, PSMB7, PSMB8, PSMC1, PSMC2, PSMC3, PSMC4, PSMC5, PSMC6, PSMD1, PSMD10, PSMD11, PSMD12, PSMD13, PSMD14, PSMD2, PSMD3, PSMD4, PSMD5, PSMD6, PSMD7, PSMD8, PSMD9, PSME1, PSME2, PSME3, PSMF1, PSPC1, PTBP1, PTGDS, PTGES2, PTGES3, PTGFRN, PTGR1, PTGR2, PTPN11, PTPN6, PTPRC, PTRH2, PTRHD1, PTTG1IP, PUF60, PURA, PUS1, PXN, PYCARD, PYGB, PYGL, QDPR, QKI, QPRT, RAB10, RAB13, RAB14, RAB18, RAB1A, RAB21, RAB2A, RAB35, RAB43, RAB5A, RAB5B, RAB5C, RAB7A, RAB8A, RAB8B, RAB9A, RABIF, RAC1, RAC2, RAD23A, RAD23B, RAD50, RAI14, RALB, RALY, RAN, RANBP1, RAP1A, RAP1B, RAP1GDS1, RAP2B, RAP2C, RBBP7, RBBP9, RBM14, RBM25, RBM3, RBM39, RBM7, RBM8A, RBMX, RBMXL1, RBP1, RBP4, RBP5, RBX1, RCC1, RCN1, RCN2, RDH11, RDH16, RDX, RECQL, REEP6, REPS1, RER1, RETN, RETSAT, REXO2, RGN, RHEB, RHOA, RHOB, RHOC, RHOG, RIGI, RILP, RING1, RMDN1, RMDN2, RMDN3, RNASE1, RNASE2, RNASE3, RNASE6, RNASET2, RNH1, RNPEP, ROCK1, RPA1, RPA2, RPA3, RPE, RPL10, RPL10A, RPL11, RPL12, RPL13, RPL13A, RPL14, RPL15, RPL17, RPL18, RPL18A, RPL19, RPL21, RPL22, RPL22L1, RPL23, RPL23A, RPL24, RPL27, RPL27A, RPL28, RPL29, RPL3, RPL30, RPL31, RPL32, RPL34, RPL35, RPL35A, RPL36, RPL37A, RPL38, RPL4, RPL5, RPL6, RPL7, RPL7A, RPL8, RPL9, RPLP1, RPLP2, RPN1, RPN2, RPRD1B, RPS10, RPS11, RPS12, RPS13, RPS14, RPS15, RPS15A, RPS16, RPS17, RPS18, RPS19, RPS2, RPS20, RPS21, RPS23, RPS24, RPS25, RPS26, RPS27, RPS27L, RPS28, RPS29, RPS3, RPS3A, RPS4X, RPS5, RPS6, RPS7, RPS8, RPS9, RPSA, RRAS, RRAS2, RRBP1, RSU1, RTCA, RTCB, RTN3, RTN4, RUFY1, RUVBL2, RWDD1, S100A1, S100A10, S100A11, S100A12, S100A13, S100A16, S100A4, S100A6, S100A7, S100A8, S100A9, S100B, S100P, SAA1, SAA2, SAA4, SAE1, SAFB, SAMHD1, SAMM50, SAP18, SAR1A, SAR1B, SARAF, SARDH, SARNP, SASH3, SAT2, SBDS, SCARB2, SCCPDH, SCFD1, SCLY, SCO1, SCOC, SCP2, SCPEP1, SDF2, SDF2L1, SDF4, SDHA, SDHAF2, SDHB, SDR39U1, SDSL, SEC13, SEC14L2, SEC22B, SEC23A, SEC23IP, SEC24D, SEC31A, SEC61G, SEC62, SEC63, SEH1L, SEL1L, SELENBP1, SEPHS2, SERBP1, SERPINA1, SERPINA10, SERPINA3, SERPINA6, SERPINB1, SERPINB6, SERPINB9, SERPINC1, SERPINE1, SERPINE2, SERPINF1, SERPINF2, SERPING1, SERPINH1, SETD7, SF1, SF3A1, SF3A2, SF3A3, SF3B1, SF3B2, SF3B4, SF3B5, SF3B6, SFPQ, SFXN1, SGTA, SH3BGRL, SH3BGRL2, SH3BGRL3, SH3D19, SH3GL1, SH3GLB2, SHMT1, SHMT2, SHPK, SHROOM1, SIAE, SIRT2, SIRT5, SKP1, SLC12A7, SLC25A10, SLC25A11, SLC25A13, SLC25A3, SLC25A4, SLC25A5, SLC27A2, SLC27A5, SLC2A1, SLC2A2, SLC30A1, SLC39A14, SLC3A2, SLC44A1, SLC4A1, SLIRP, SMAD4, SMARCA2, SMARCA5, SMARCC1, SMARCC2, SMC1A, SMPDL3A, SMU1, SNAP23, SNAP29, SNAPIN, SNCA, SND1, SNRNP200, SNRNP70, SNRPA, SNRPA1, SNRPB2, SNRPD1, SNRPD2, SNRPD3, SNTB1, SNX1, SNX2, SNX3, SNX5, SNX6, SNX9, SOD1, SOD2, SOD3, SON, SORBS1, SORBS2, SORD, SOWAHC, SP100, SPAG9, SPARC, SPATS2L, SPR, SPRYD4, SPTA1, SPTAN1, SPTB, SPTBN1, SPTBN2, SQSTM1, SRI, SRP14, SRP19, SRP54, SRP68, SRP72, SRP9, SRPRB, SRRM1, SRRM2, SRRT, SRSF1, SRSF10, SRSF2, SRSF3, SRSF4, SRSF5, SRSF7, SRSF9, SRXN1, SSB, SSBP1, SSR1, SSR4, ST6GAL1, STARD10, STARD5, STAT1, STAT3, STAT6, STAU1, STEAP3, STIM1, STIP1, STK10, STK24, STK4, STOM, STOML2, STRAP, STT3A, STT3B, STX12, STX4, STX7, STX8, SUB1, SUCLG1, SUCLG2, SUGCT, SUGT1, SULT1A1, SULT1A2, SULT1B1, SULT2A1, SUMF1, SUMF2, SUN2, SUOX, SYAP1, SYNCRIP, SYNE2, SYNJ2BP, SYNPO, SYTL4, TACO1, TAF10, TAF15, TAGLN, TAGLN2, TALDO1, TAPBP, TARDBP, TATDN1, TATDN3, TAX1BP3, TBC1D10A, TBCA, TBCB, TBL2, TCF7L1, TCOF1, TCP1, TEKT5, TES, TF, TFAM, TFG, TFR2, TGFB1I1, TGFBI, TGM2, THBD, THNSL1, THOP1, THRAP3, THUMPD1, THY1, THYN1, TIMCC, TIMM10, TIMM10B, TIMM13, TIMM44, TIMM50, TIMM8A, TIMM8B, TIMM9, TIMP1, TINAGL1, TJP1, TJP2, TKT, TLN1, TM9SF2, TM9SF4, TMED10, TMED2, TMED5, TMED7, TMED9, TMEM126A, TMEM192, TMEM205, TMEM256, TMEM263, TMOD1, TMOD3, TMPO, TMPRSS15, TMSB4X, TMT1A, TMT1B, TMX1, TNC, TNPO1, TNS1, TNXB, TOLLIP, TOM1, TOM1L1, TOM1L2, TOMM20, TOMM22, TOMM5, TOP1, TOR1AIP1, TOR1AIP2, TOR1B, TP53BP1, TP53I3, TPD52, TPD52L1, TPD52L2, TPI1, TPM1, TPM3, TPM4, TPMT, TPP1, TPP2, TPPP, TPR, TPT1, TRA2B, TRADD, TRAP1, TRAPPC3, TRAPPC6B, TRIAP1, TRIM21, TRIM25, TRIM28, TRIM58, TRIP10, TRMT10C, TRMT112, TRNT1, TSFM, TSLIG3A, TSLIG3B, TSN, TSNAX, TST, TSTD1, TTC1, TTC36, TTC38, TTC9C, TTLL12, TTR, TUBA1B, TUBA1C, TUBA4A, TUBB, TUBB4A, TUBB4B, TUBB6, TUBB8, TUFM, TWF2, TXLNA, TXN, TXN2, TXNDC12, TXNDC17, TXNDC5, TXNL1, TYMP, U2AF1, U2AF2, U2SURP, UAP1, UBA1, UBA2, UBA5, UBAC1, UBAP2L, UBE2B, UBE2G1, UBE2G2, UBE2I, UBE2K, UBE2L3, UBE2L6, UBE2N, UBE2V1, UBE2V2, UBE2Z, UBE4A, UBFD1, UBQLN1, UBR4, UBTF, UBXN1, UCHL3, UFC1, UFL1, UFM1, UFSP2, UGDH, UGGT1, UGP2, UGT1A1, UGT1A6, UGT2A3, UGT2B10, UGT2B4, UGT2B7, UMPS, UPB1, UQCRB, UQCRC1, UQCRC2, UQCRH, UQCRQ, URM1, UROC1, UROD, USO1, USP14, USP15, USP5, USP7, UTRN, VAPA, VAPB, VASP, VAT1, VBP1, VCL, VCP, VDAC1, VDAC2, VDAC3, VIL1, VIM, VKORC1, VPS25, VPS28, VPS29, VPS35, VPS4B, VPS52, VTA1, VTN, VWA5A, VWA8, VWF, WASF2, WDR1, WDR44, XDH, XPNPEP3, XPO1, XRCC5, XRCC6, XRN2, XYLB, YAP1, YBX1, YKT6, YWHAB, YWHAE, YWHAG, YWHAH, YWHAQ, YWHAZ, ZC3H14, ZC3H15, ZC3H18, ZC3H7B, ZDHHC13, ZFP36L1, ZNF207, ZNF326, ZNF706, ZPR1, ZW10, ZYX
